Source: Rummagene, which extracts columns of genes from supplementary tables. Genes are given as human symbols even where the study used another organism, and not in the table's order.

Genes (11): BDNF, CCL2, IFNG, IL17A, IL2, IL6, LTA, MMP2, TIMP1, TNF, VEGFA
Column: medi-101-e31048.nxml--Cytokine_pg_mL
Caption: The AH levels of the protein markers are listed in Table **2**  Levels of aqueous humor protein markers in the chronic primary angle-closure glaucoma group, the primary open angle glaucoma group, the acute primary angle closure group and control groupTNF-alphaIL-6BDNFIL-8MMP-2MCP-1VEGFIFN-gammaIL-17AIL-2LT-alphabFGFPDGF-AATIMP-1

Paper: PMC9575751
